Paper: PMC2367577
Gene lists read by software from the paper's tables and supplementary files (Rummagene). Names were converted to human gene symbols, whatever the organism studied; row order is not kept.

Column: 1753-6561-1-S1-S86.nxml--Genes; 1753-6561-1-S1-S86.nxml--Unnamed_0
Caption: estimation, we separated out 89 gene expressions with significant linkage signals but that have h**2**  Linkage analysis on each individual pedigreeGeneaOR6A2NDUFB4MAP3K6RGS1ARPC5LCHI3L2ITGB1BP1HLA-DPB1HLA-DQB1ZP3
Genes (10): ARPC5L CHI3L2 HLA-DPB1 HLA-DQB1 ITGB1BP1 MAP3K6 NDUFB4 OR6A2 RGS1 ZP3
